Source: Rummagene, which extracts columns of genes from supplementary tables. Genes are given as human symbols even where the study used another organism, and not in the table's order.

Genes (5): PTEN ATM PHLDA1 STAT3 SCD
Column: ijms-24-16010.nxml--Target

Paper: PMC10647353
